Source: Rummagene, which extracts columns of genes from supplementary tables. Genes are given as human symbols even where the study used another organism, and not in the table's order.

Genes (12): CCL11, CCL20, CCL3, CCL4, CCL7, CSF1, CXCL10, CXCL5, IL13, IL6, MMP10, TSLP
Column: cells-09-00726.nxml--Difference_in_Normoxic_Primed_vs_Normoxic
Caption: **Table 1**  Correlations between protein expression levels from primed and non-primed conditions from cells grown in normoxia (left) and hypoxia (right). All proteins listed show statistically significant differences with a q-value <0.05. Data is presented with normalized protein expression (NPX) difference, p-values and adjusted p-values (q-values) using a false discovery rate method of 5%ProteinCSF1MCP3MCP2MCP4CXCL5IL13IFN-γOPGTNFCCL3TGF-αBeta-NGFCXCL6LIFCCL11TSLPFlt3LCXCL10TRAILIL18R1VEGFA

Genes (16): CCL11, CCL3, CCL7, CSF1, CXCL10, CXCL5, CXCL6, IL13, IL18R1, LIF, NGF, TNF, TNFRSF11B, TNFSF10, TSLP, VEGFA
Column: cells-09-00726.nxml--Unnamed_4

Paper: PMC7140705
